Gene lists read by software from the paper's tables and supplementary files (Rummagene). Names were converted to human gene symbols, whatever the organism studied; row order is not kept.

Genes (22): CAV1 CD248 CDH5 CLDN5 CNN1 CSPG4 ERG GFAP KCNJ8 NANOG NOS3 OCLN PECAM1 PODXL SLC16A1 SLC2A1 SMN1 TAGLN TEK TFRC TJP1 VWF
Column: 41593_2025_2123_MOESM9_ESM.xlsx-Antibodies-Unnamed_1

Paper: PMC12880921
